Paper: PMC5442819 (part 2 of 2)
Source: Rummagene, which extracts columns of genes from supplementary tables. Genes are given as human symbols even where the study used another organism, and not in the table's order.

Column: SCT3-6-419-s004.xlsx-Sheet1-GeneName
Caption: Supporting Information  Click here for additional data file
Genes (1206): EPHA2, UGT8, GDE1, ETNK1, ACVR2A, ADGRF1, TGFBI, ZDHHC4, ZDHHC8, TMEM181, PRR7, ZDHHC2, SLC25A22, TMEM223, TMED3, SLC30A1, ATP2B1, SLC18B1, ARL10, ACVR2B, PTDSS1, PSENEN, TSPAN8, HGSNAT, IFITM1, SHH, SLITRK4, LAPTM4A, GOLT1B, LRRC32, GLT8D1, XYLT2, CD93, LNPEP, ZFYVE27, CRB3, TOMM70, RMDN3, TRIM59, MIEF2, PLPP5, FICD, PRDX4, WFS1, ATP13A2, KCNK5, ARSK, GPD2, PLPP6, LMTK2, MFSD12, PPIC, C1orf210, HAS2, DSG2, EXT2, SLC25A5, ATP6AP2, MMP15, F2RL2, RNF5, TMEM184C, LAMP2, DNAJC30, SEC11A, ARMH4, PIGM, SLC52A2, SGPP2, PCDHB11, TMEM125, TMEM52B, RELL1, SLC35D1, NEMP1, PCDH7, MAGEH1, FKBP11, M6PR, BMPR1B, CRTAP, FAABTP, SLC30A7, TMCO1, CDH6, CCDC126, UBE2J1, PIGN, NDFIP2, VTI1B, VKORC1L1, PDZK1IP1, MMGT1, UNC50, SMO, CISD1, TMEM69, HSPA13, GPRC5A, SFXN4, ESAM, WNT7A, ACER3, AFG3L2, TMEM200A, SSR3, ERN1, LDLR, NDUFB4, TMEM45B, NRP2, HRH1, MRS2, RHOT1, DDRGK1, CD81, TRAM1, IGSF3, IFNGR1, GRAMD1A, HACL2, SLC38A10, LTAP1, TMEM63A, COLEC12, MMP16, WNT5A, IFNAR1, CDH1, SHISA3, S1PR2, SPAST, PSEN1, ST6GAL2, TMX3, ADGRL4, CDCP1, CLEC14A, ZMPSTE24, CDH5, GPR18, GALNT2, KTN1, ADGRE5, GALNT7, C5orf15, TMEM115, RAET1L, RNF144A, CLPTM1, FDPS, MBTPS1, WLS, INSR, EXTL2, LEPROTL1, JAM3, EFCAB14, FURIN, SLC25A44, BIK, VAMP4, S1PR1, PARL, CYB5A, ABCD3, TYRO3, SSR1, PECAM1, UBA5, UST, JKAMP, SCD5, TMEFF1, IL6R, PERP, NTM, TGFB2, DLL4, ITGAV, SYNDIG1, ABCB10, SLC44A1, SYT11, VAPB, SLC35E4, TMEM258, SEL1L3, FXYD6, MDK, TTYH3, NETO2, RHOT2, ZDHHC14, ATP6V0A2, SGCB, ATP9A, HGF, BNIP3L, UBXN8, B3GNT5, ITGA5, BLCAP, SNX13, B4GALT1, SLC40A1, ENG, SPCS3, DNAJC14, MFN2, MAN1A2, FBN2, SOAT1, SLC15A4, CX3CL1, NDST1, ARV1, LCLAT1, ZDHHC18, ABHD3, DERL2, GOLGB1, CHSY3, IFITM2, APP, CYP7B1, RDH10, EMC7, PCNX3, CYP1A1, MANEA, WFDC2, SLC9D1, ACSL4, SLC39A1, ORMDL1, IGF1R, LHFPL6, XYLT1, PRXL2A, NPHS2, SUMF2, ERFE, SNX14, LRRTM2, CHSY1, ARL6IP1, CXCL10, NPC1, SCARB2, APMAP, KIRREL1, ADRA2C, DHRS3, TMEM178A, TMTC3, ANTXR2, SDHC, C19orf12, PKDCC, BMPR2, FZD9, DNAJC19, LMAN2, LRP11, SLC25A33, SLMAP, FGFRL1, PEDS1, PCDH18, TMEM209, TACSTD2, PLAAT3, OPN3, PDZD8, ITGA8, NUCB2, ITGB3, TMEM37, NIPA2, TMEM126B, TMEM14C, ABHD13, XKR6, FNDC10, ZDHHC5, SHISA2, GINM1, HACD3, ATP6AP1, DPY19L3, STS, GPR4, SLC44A3, FAM171B, TYW1, IL13RA2, RNF217, ANKLE2, TMED6, PGRMC2, RHBDD1, TMEM179B, APH1A, TMEM267, TMEM184B, CHST3, ANKH, ATP5MC3, DEGS1, ALG14, SCAMP1, TMEM170A, IFNAR2, PLXND1, DCBLD2, PLOD2, B3GNT7, MPV17, FZD3, ZDHHC7, SEC61B, SELENOM, FUT4, GXYLT2, TM7SF3, CD69, NCSTN, TSPAN13, POR, DNAJC16, SDC1, SLC35A3, TMEM33, STX17, NECTIN2, DPAGT1, DCUN1D5, TMED10, DMAC1, SPPL2A, STX2, SLC41A3, DHODH, FZD8, PHTF1, PEX11B, STRADB, MTHFD1, TMX1, PACC1, PLGRKT, CCDC134, TNFRSF4, NTN4, LEMD3, TM9SF2, TEX261, SEL1L, TSPAN4, ATP8B1, SLC35F5, COX15, SLC16A9, S1PR3, EFNB3, FAM241A, SLC66A1, GPR3, EXT1, YIPF2, CNNM4, GALNT10, SLC12A4, CHST7, ZDHHC9, RXYLT1, PLPP2, ATP13A1, AMIGO2, MPZL3, SLC39A13, NECTIN4, LGI2, CAV1, RFT1, SLC4A7, ASPH, IGF2R, TMEM255B, B3GALT1, TMEM14B, LRPAP1, NDUFB6, ERLIN1, MOSPD2, TM2D1, DTD1, PAQR5, SYNGR2, STT3B, TAFA5, DIPK1B, FAM171A2, GJB2, MAN2A1, NDUFB11, CKAP4, SDC3, PXMP2, PPIB, SLC2A13, PCDH9, SMIM3, B4GAT1, CLCN3, IL6ST, SLC16A13, CCDC51, ACVR1B, ACBD5, BNIP1, CNNM3, SLC35H1, KIAA2013, TMED4, SARAF, MBOAT2, LEPROT, TNFRSF9, SEMA6A, HBEGF, ABCD4, MANBAL, DNAJB12, GALNT11, ACKR3, DNAJC15, ORMDL3, TMEM128, TM4SF18, MMD, CLTRN, ECE1, SLC30A5, PAG1, SLC35A1, PDIA4, THSD1, GOLIM4, TOR1AIP2, TMEM14A, ENPEP, CMTM8, PTPRG, PCDHGC3, SMPD2, ADAM12, SUSD6, GOSR1, DCHS1, TXNDC15, B4GALT5, CHPT1, ITGA2, SEMA5A, HACD2, TMEM101, EFNB1, SHISA5, PCDH12, MCUR1, EMP2, TMCC3, TGFBR2, TRAM2, SGCE, TMEM135, SMIM26, PLVAP, TECR, UNC5B, MRC2, SLC35G2, RNF139, SLC30A4, LRFN5, MIEF1, TSPAN2, DSE, KCNJ8, NCEH1, COX7A2, SLC71A2, GPR161, TNC, TMEM109, FAM171A1, LRRN4, SLC30A6, SLCO3A1, FAM174B, PTPN1, RER1, TCTN3, CPD, MPZL2, TMEM87B, SPRING1, TMX4, TUSC3, GLG1, PTPRA, CACHD1, SLC44A5, SORT1, PTRH2, PANX1, PLXNA1, SLC35E3, YIPF5, ATP5MC1, CD83, NDC1, TMEM97, ACSL3, UXS1, TMEM161A, RNF152, EDNRB, LMAN1, TSPAN31, LRRC8B, SRD5A1, LNPK, LBR, CD46, CDH11, CXADR, YIF1A, SMIM13, SLC66A3, CALCRL, ENTPD6, GHITM, SLC35B3, STX1A, SLC35B1, STEAP1, ALG6, TXNDC16, ST14, VAPA, DAGLB, RAMP1, MXRA8, NIPA1, SLC35A4, NOTCH2, SLC2A10, WBP1L, SMIM15, KIAA0319L, LPGAT1, CRIM1, TLCD5, ATP11B, NIPAL3, AGPAT5, G6PC3, TMEM43, NRP1, TMEM87A, TSPAN14, PGRMC1, FLRT3, ATP8B2, FADS1, KITLG, EPHB2, DHCR24, MCAM, MFSD1, SLC6A8, PDGFRA, HIGD1A, FAM3C, ST3GAL6, GPR176, PEX2, CD9, BRI3BP, LMF2, SEC63, ATP1B1, ESYT2, FJX1, PLXNA2, FRMD3, CLPTM1L, TMCC1, FAM162B, BMPR1A, OSTC, SSR2, ATP5MC2, SELENOT, B3GLCT, TSPAN6, MOSMO, ATRAID, F2R, STX3, ADIPOR1, SCG2, ARL6IP5, DOLK, XPR1, ZDHHC1, SMIM8, SEC61G, SSBP4, SLC25A36, SLC12A2, ST6GALNAC3, ANTXR1, PLPP1, GALNT3, TMEM100, SLC25A26, ZBED8L, FA2H, ZDHHC16, SMIM18, TMEM154, SCAMP2, BST2, MYADM, SV2A, NAXD, SPCS1, B4GALT6, NAT14, MAL2, KCNK1, SLC25A3, TMEM156, ATL2, DERL1, TGFB3, SLC7A1, KCNJ2, KDR, LMBRD2, CLEC4E, BCS1L, HSD17B12, VMA21, ZDHHC13, SPG7, PIGU, YIF1B, CD151, RPN1, MSMO1, SLC41A2, ELOVL6, CAV2, ITM2C, CD200, SYNJ2BP, SLC26A2, NMB, SLC27A2, ADGRG6, SLC25A43, GPR143, BLTP2, SLC39A6, TNFSF10, IL18R1, KCNK3, CMTM3, CDC50A, SFT2D2, MAOB, HTRA2, TMEM160, GJC1, MTX1, ATP5MK, STARD3NL, ATP13A3, TMEM186, WSCD1, HACD1, VMP1, RTN4, ATP11A, FLVCR1, KCNE4, ATP11C, STT3A, SUN2, TM9SF4, MXRA7, TMEM243, CSPG4, TOMM22, CCL22, RECK, ITGA1, B4GALNT4, SPTLC1, CA12, CLDN1, SLC31A1, PCNX1, MFSD8, MIGA1, MOSPD1, MTDH, TMEM242, SNN, BSG, ATP6V0E1, CUX1, TMUB2, PRCP, PRNP, ABHD14A, SEMA4C, NNAT, LIFR, CLEC2B, SCCPDH, SNX19, DPY19L1, GAL, COX18, SLC60A2, FLRT2, FADS3, TMBIM4, LRRN1, SLC9A1, GJA1, TNFRSF19, LY6K, CYB561D2, CDS2, SLC30A9, SLC50A1, ECSCR, C3orf52, SQLE, SLC35B2, STOM, TSPAN18, COMT, PTN, PLPPR2, GET1, ORMDL2, GPR27, NPDC1, OSTM1, SLC9A6, ELOVL7, SLC20A1, SLC23A2, AXL, SDC4, SAMD8, LPAR6, ATL3, CADM1, SPPL3, HS6ST1, PCDHB16, F2RL3, NCLN, UGCG, TMEM81, PKN2, MLEC, TIE1, YIPF3, SLC7A5, PARM1, FKBP7, OCIAD1, RAMP2, PDGFRB, RNF103, CLSTN1, TGFBR1, C11orf24, SLC39A8, BAX, ZDHHC17, SLC38A2, SELENOS, OTULINL, LGR4, TMPO, ATP2B4, ARMCX1, SELE, C1QTNF12, AKAP1, MGAT5, UPK1B, ELOVL4, EPHB3, THSD7A, SPTSSA, RNF19A, HMGCR, EPCAM, TM9SF3, TMEM248, ZNF566, CD274, FAT1, B3GNT2, SCD, SLC1A5, ATP5MJ, NPTN, SLC38A1, RHBDF1, EBPL, MPZL1, EPHA1, C1GALT1, TNFRSF10B, CMTM4, CLDN5, DNAJC25, AIG1, SLC2A3, ADORA2B, EGFR, SLC71A1, C1GALT1C1, FAR1, PCNX4, NDFIP1, KIDINS220, SMIM14, CNEP1R1, SDF4, TMED5, TOMM20, ERG28, CD58, MGST2, CAPZA2, DCAKD, TMEM106B, NRG1, XKR8, RNF13, PTPRF, RNFT1, PIGF, LMBR1, RNF170, EI24, FZD7, SUN1, SLC19A2, ULBP2, GOSR2, RNF167, TMEM123, CD70, DPY19L4, RDH14, SLC43A3, SGMS2, GIMAP2, MACO1, NT5C3A, NDUFB8, PGAP4, HEG1, HS6ST2, RNF185, SYS1, GJA4, PKD2, VMA12, TIMMDC1, AADAC, INSIG1, SULF2, TNFRSF10A, KDELR3, NFXL1, CLCN5, OSBPL8, TSPAN12, TMEM127, INAFM1, LAPTM4B, ERGIC3, TNFSF15, TMEM263, NFE2L3, PCDHB15, CCDC167, SLC1A1, GPR180, PTK7, SC5D, ERGIC1, SLC35E1, EDNRA, SDCBP, DNAJB11, IL13RA1, ADAM10, TMEM140, PTPRJ, ZDHHC21, COXFA4, VANGL2, BNIP3, GALNT6, TOR1B, TRHDE, ARMCX3, SEC22C, BPNT2, TEX264, TMTC4, IL27RA, PIGC, C1orf115, B4GALT7, CDS1, TMEM192, TMEM165, RNF145, SYPL1, SPCS2, XXYLT1, ELOVL2, DRAM2, EMD, RNF24, CCR7, FNDC3A, RNF144B, VAMP3, SEC22B, CDH3, FUT8, PRAF2, ADAMTS4, CDH2, WNT7B, KDSR, ELOVL5, LTBR, CDKAL1, LDLRAD3, CISD2, ALG8, ATRN, GXYLT1, COL4A2, CMTM6, DDOST, FUT1, NPY, PDE3A, TMEM47, GJA5, OXA1L, REEP3, THEM6, GALNT1, PCSK7, CSGALNACT1, TMEM245, ICAM1, TMEM9, REEP5, CLMP, FZD6, TMEM54, ENTPD7, SLC39A14, PREB, EBP, VAMP5, EMC4, CRELD1, ARL6IP6, CD40, SDC2, SELENOK, LHFPL2, GPX8, MIMS2, SLC33A1, F11R, TMEM59, NRSN2, CYBA, LRIG3, TIMM23, SERINC3, TMEM161B, SUSD5, GOLGA5, TSPAN15, SGPP1, GPM6B, TMEM64, TIMM17A, ATP2C1, SLC20A2, F3, CERS2, TGOLN2, NUP210, MGAT3, GPR183, MBTPS2, ABCB7, CXCR4, TNFSF9, TMEM38A, MAGT1, ARMCX2, VSIG10, JAG1, TMEM204, PXDN, VCAM1, COX16, NDUFC2, TXNDC12, SYNGR1, UQCR11, KDELR2, EFNB2, CCDC90B, ZDHHC3, GPR160, ARHGAP42, ANKRD46, GABBR2, SHISA9, GPRC5C, AREG, TRAM1L1, CNIH1, LMAN2L, NIPAL1, HTR2B, SLC19A1, CRLS1, TTC13, MLF2, SRPRB, MGST3, PLPP3, CLDN7, TIMM23B, SLC22A4, HAS3, TMED1, TMEM150C, DCBLD1, SLC35A5, RNF26, CNST, IGSF8, CLDN6, DNAJC10, CLDND1, AQP3, GPR37, SLC35C1, MCU, DHRS7, AGPAT4, SLC39A9, FAM8A1, PRRG1, SMIM10, VKORC1, FZD1, REEP4, PIGT, CDC50B, CADM4, A4GALT, ST3GAL2, TMEM50A, GLRB, CEMIP2, SELENOI, EMCN, ITM2A, ZDHHC6, CNIH4, JAGN1, SLC33A2, NDUFB5, ADRB2, TMEM233, DOLPP1, TMED2, ITFG1, RTN3, TMEM168, YIPF6, FAAH2, ITGB1, USP48, RCE1, KDELR1, TYW1B, ST6GALNAC6, IER3IP1, PIP4P2, ICMT, PODXL2, HLA-B, FZD4, FAM174A, ETFDH, LPCAT4, GGCX, SPNS2, PMEPA1, RNF122, PCDH1, CYB5B, ALG5, OPN1SW, LSAMP, DSC2, TMEM167A, TMEM185B, CD24, TNFRSF21, SLC41A1, TMEM237, PGAP6, ALCAM, SPINT1, SLC5A3, F2RL1, SERINC1, SLC61A1, HILPDA, EPHX4, TVP23B, AMFR, NSDHL, SFT2D1, MCL1, SERINC5, ANO10, LRRC8A, TMED9, ITM2B, YIPF4, TMEM98, SEC61A1, RHBDD3, SLC36A4, TMEM129, CYYR1, PIGK, ROMO1, FZD5, TLCD1, MYCT1, STX8, TMED7, ANO6, LRP10, ARLN, ADAM17, DAD1, CD248, ODR4, BCAP29, SLC35F2, CLDN12, CSGALNACT2, GALNT14, GPR153, SLC7A2, ADGRF5, EPHB4, GUSB, UBIAD1
